Gene lists read by software from the paper's tables and supplementary files (Rummagene). Names were converted to human gene symbols, whatever the organism studied; row order is not kept.

Genes (14): ACSL4, AKR1A1, ALDH1A3, ENO1, ENO2, FBP1, GPX4, PACS2, PCK1, PCK2, PGK1, PTGS2, SPAG1, VDAC1
Column: ijbsv22p0043.nxml-Table_1-Gene

Paper: PMC12681742
